Paper: PMC4729522
Gene lists read by software from the paper's tables and supplementary files (Rummagene). Names were converted to human gene symbols, whatever the organism studied; row order is not kept.

Column: pone.0147823.s007.docx-0-Human_Orthologs
Caption: differentially expressed in the zebrafish cardiac chambers, have a human ortholog reported (Fig 2; **S2 Table**)  List of genes differentially expressed in the zebrafish cardiac chambers and details on zebrafish mutants and human disease gene orthologs.(DOCX)  Click here for additional data file
Genes (32): ASB10 SMARCA2 MYBPH NDUFA1 TNNC1 HSPB6 FGF3 ACTA1 COL18A1 NRAP TMCC2 ADRA2B IRX1 GPR22 EFNB3 GABRR3 SLC16A3 FABP3 CKMT2 SHOX2 MYOZ2 SMTNL1 SCAMP2 SLC2A1 DMRT1 TMEM82 MYH7 VIP AATF IRX2 MPPED2 MYH6

Column: pone.0147823.s007.docx-0-Human_Orthologs_1; pone.0147823.s007.docx-0-Diseases
Genes (68): ELN SH3BGRL2 IRX1 SCAMP2 BCAN EDN2 KIAA1755 HTRA1 ITGA8 RGS5 TPM1 NDUFA1 CKMT2 TMCC2 CRACR2B VCAN RBFOX1 NRAP SMTNL1 MATN4 HSPB6 LOX HPCA ACTA1 S1PR3 HAS1 HAS3 MYBPH GCH1 MYOZ2 ATP2B1 PRSS35 LRRC3 TRPC6 MYH11 FBLN5 ASB10 GABRR3 GPR22 SMARCA2 SLC2A1 ACTA2 FABP3 OSR1 ADRA2B VIP NRIP2 MYH7 SHISAL1 TPM4 TNNC1 CTNNA2 DMRT1 FHL3 EFNB3 TMEM82 IRX2 SYT11 FGF3 COL18A1 S1PR1 MYH6 SHOX2 AATF KCNJ8 SLC16A3 MPPED2 SLMAP

Column: pone.0147823.s007.docx-0-Diseases_1
Genes (36): RGS5 OSR1 FHL3 CRACR2B RBFOX1 ACTA2 SYT11 LOX ITGA8 HAS1 PRSS35 S1PR1 ELN HTRA1 TRPC6 GCH1 MATN4 EDN2 TPM4 TPM1 SHISAL1 CTNNA2 MYH11 FBLN5 HPCA SH3BGRL2 NRIP2 LRRC3 SLMAP S1PR3 HAS3 ATP2B1 KIAA1755 BCAN KCNJ8 VCAN
